Paper: PMC12057046
Source: Rummagene, which extracts columns of genes from supplementary tables. Genes are given as human symbols even where the study used another organism, and not in the table's order.

Column: 13062_2025_638_MOESM1_ESM.pdf-0-Unnamed_1; 13062_2025_638_MOESM5_ESM.xlsx-S4_A_MIT_SLiMSearch-Unnamed_3; 13062_2025_638_MOESM5_ESM.xlsx-S4_B_MIT_SPOT_predicted-Unnamed_2
Genes (23): BIRC6, CD83, CDH1, CFLAR, CHMP2A, DNAJB6, EGFR, FGFR2, FZD5, HIF1A, IST1, KIF23, NOTCH1, NR3C1, PDGFRB, PTPN23, RNF149, SHANK1, TGOLN2, TMEM79, TP63, USP28, VIRMA

Column: 13062_2025_638_MOESM1_ESM.pdf-1-2_3
Genes (14): BACE1, BIRC6, DNAJB6, EEA1, FZD5, KIF23, KRT85, MAGEL2, MCPH1, NBR1, PJA1, SHANK1, SHANK3, USP21

Column: 13062_2025_638_MOESM1_ESM.pdf-1-13_14
Genes (12): ACKR2, C12orf57, C2, C3, C4A, C5, C6, C7, C9, DIO2, MAB21L3, UBA7

Column: 13062_2025_638_MOESM1_ESM.pdf-1-15
Genes (11): EPS15, MCPH1, NTRK1, PTPN23, RAB3IP, RASGRF1, SHANK1, SHANK3, STAT6, TMEM79, TP63

Column: 13062_2025_638_MOESM2_ESM.xlsx-S1_MIT_ProP-PD-GeneName
Genes (9): CACNA1E, CCDC88A, DBP, EFCAB12, HIVEP1, MLPH, PKNOX1, SETD1B, SYNE2

Column: 13062_2025_638_MOESM6_ESM.xlsx-Rhod_ProP-PD-GeneName
Genes (5): BCL11B, GRM5, KIAA1614, TET3, TTBK2

Column: 13062_2025_638_MOESM9_ESM.xlsx-S8_A_Rhod_SLiMSearch-Unnamed_3; 13062_2025_638_MOESM9_ESM.xlsx-S8_B_Rhod_SPOT_predicted-Unnamed_2
Genes (22): BACE1, BIRC6, DNAJB6, EEA1, EPS15, FZD5, KIF23, KRT85, MAGEL2, MCPH1, NBR1, NTRK1, PJA1, PTPN23, RAB3IP, RASGRF1, SHANK1, SHANK3, STAT6, TMEM79, TP63, USP21
